Paper: PMC3837032
Source: Rummagene, which extracts columns of genes from supplementary tables. Genes are given as human symbols even where the study used another organism, and not in the table's order.

Column: supp_db13-0169_DB130169SupplementaryData.pdf-1-Gene_names
Caption: Supplementary Data
Genes (6): GCLM, SDHA, RPL13A, ACTB, NQO1, SLC7A11
